Paper: PMC11339264
Gene lists read by software from the paper's tables and supplementary files (Rummagene). Names were converted to human gene symbols, whatever the organism studied; row order is not kept.

Column: 41467_2024_49842_MOESM4_ESM.xlsx-Data_S4-Hugo_Symbol; 41467_2024_49842_MOESM5_ESM.xlsx-Table_S4-Hugo_Symbol
Genes (454): TECTA, ADNP2, DTNA, SLFN13, PFKL, WNT5A, OR2AG2, MRC2, WDR27, MAN2A2, PHF21B, GPM6A, RTKN, OR2T8, C10orf53, TTYH3, RECQL5, AKAP9, RDH5, TTN, CD63, MUC6, CPNE6, CABP7, REEP2, RTL1, PIDD1, GAA, ANKRD52, RUNX1, MIS18BP1, NME7, TOGARAM1, DSCAML1, BEST3, PRDM13, MYCBP2, GRIN2C, SKA3, CDH5, TRIM67, CUX2, MED4, AASDH, EZH1, RSBN1L, ZNF566, SCN11A, B3GLCT, FGG, DNAH17, MCPH1, GNAS, CSMD3, RTP3, PTPN11, CHD9, GJA8, F12, HECTD4, SHD, CDK13, EFNA2, CHD2, SACS, SDR42E2, CH25H, TTC7B, FBLN2, DNMT3B, SLC19A3, SHROOM4, DRC1, NINL, MACROD1, SPTAN1, ASXL1, BSN, WNK3, CCDC172, KSR1, ST3GAL5, PLXNB2, QPCTL, HOXB3, SLC38A7, NLRP1, DQX1, SMG1, SPOUT1, FOXQ1, STIM2, GAB1, CDK5RAP3, RAG2, HSPA13, HMCES, AEBP1, TTLL7, TMEM95, SUPT6H, SLC17A1, CD300LB, PRKAA1, KIF13B, FN1, MYOM2, ADCY4, ZNF142, TCOF1, KIAA1217, POSTN, LMOD3, SLC9A7, PLEKHH2, ZNF683, SMDT1, USP39, ZNF182, DNAH6, CNTRL, CPEB3, GPR52, OGFR, SH3RF1, PRKCSH, SYMPK, BAP1, TPM3, ZFPL1, PRKN, PKD1, FAM181A, DNER, OR8A1, ATP7B, IQSEC1, HIP1, RDH8, RNF40, CELSR1, SMARCA4, MIER2, SHROOM3, PLD3, MAP2K7, DIPK2A, CEACAM8, AHDC1, MYT1L, FUZ, PHRF1, HLTF, ALDH3A1, TEP1, GIPR, PDCD11, SIGLEC12, SYTL5, TXLNG, ADCY5, TRAK2, L1CAM, ETV1, C7orf25, PRKCG, ZNF318, DYSF, MAP3K6, CFAP43, PTGR1, VWA5B2, PPM1K, KLB, MCC, KCNH4, OR52E4, ADAMTS6, MFRP, OBSCN, OFD1, GLIS3, JMJD1C, ESR1, COL6A3, GABRA5, KIF3B, PIEZO1, MAGEB2, DNASE1L1, NRG2, TMEM245, YY1AP1, ZFYVE26, MYBL2, ARHGAP31, MUC5B, ERBB4, WDR87, ARHGEF1, PTPRK, ATP8B2, CMKLR1, CCDC150, CPAP, DALRD3, LCN15, MMP21, OIP5, LRP3, DNHD1, FAHD1, GPR101, SETDB2, KITLG, BCL9L, MCM7, AGRN, ABHD18, DUSP7, GLB1, BCL7C, ZNF536, GPR161, XPO7, SZT2, FSIP2, MROH2A, PDE4C, DNAJC16, PBRM1, STARD4, ZNF80, MED12, CFAP61, BCL3, ANKS3, FAM53A, ARMH4, GLIS2, RNASE10, COL15A1, ZNF408, FRMD6, FREM2, DEDD2, CDKN1B, NF2, FBXL16, MVB12B, OR52E5, PLA2G4D, CPAMD8, SFSWAP, MYO6, ABCA7, MAST4, HHIPL2, ACADS, CHRNG, USP43, TUBB1, COL7A1, CUL5, LRRC7, PSMC3, UMPS, DLK1, SPRED2, CLEC16A, COL4A6, OR6C2, LGALS8, ACADL, TP53, IL27RA, PRR14L, ATP13A3, INTS1, RNF17, ADAMTS16, RSPH14, QDPR, ITSN1, SPAG1, TNC, CASKIN2, SIGLEC8, POC1B, ANKMY2, A2ML1, MYO7B, H2BC5, CD14, HES1, SLC35C1, AIFM3, CHCT1, ARID3C, PTPN13, SBF1, GOT1L1, SLC26A9, GCFC2, ORC4, TMPRSS11B, POLQ, DOHH, PEBP4, GRB14, PHACTR2, RELN, GALNT9, RTL3, CARD9, ZNF335, VPS18, OSBP2, RET, ANKRD11, CHD4, ARID1B, LRRC28, RALYL, KCNA5, VPS41, HPS6, MITF, EZH2, SEMA4B, MYO5A, CCDC57, PUSL1, USP49, MTCL2, UBE3A, MCF2, DENND1A, CCDC178, MASP1, SLC16A5, SGO2, IRAK3, CLIP2, MUC2, ARHGEF17, ATP2B3, MTUS2, COL6A6, CES4A, FAT3, OR4A16, CREB3L3, RNF213, KRTAP1-4, NOAZFP, GINS1, RER1, PHKB, CEP350, VNN2, TTC21B, NXF1, USP38, BLTP1, HSPA9, GPR179, C4orf17, ANKRD24, GTSE1, SLC5A8, PNCK, WFS1, TMEM147, KRT7, CCDC91, CDCP2, SEC14L6, INTS6L, BLTP3A, PEAK1, CAPG, ZIK1, AFDN, ZBTB39, CUBN, PLEKHD1, IL4I1, PTPN23, ZIM2, PHF21A, MYO1F, SMARCC2, F10, DENND1B, OR5AN1, SHF, IGFALS, FMNL2, STAP1, PLAG1, RNASEH2B, TNRC6A, AHRR, MPP2, MSL1, NACAD, AFF2, MTG1, CUL4B, GBF1, C7orf57, DDX3X, LATS1, WDR90, SETBP1, GAS2, CHMP1A, ING2, KIAA0319, SUPT16H, ZNF618, TMC4, BANF2, KCNC2, WDR48, FAT4, STYK1, GLP1R, ZPBP, MCOLN1, TEX2, NLRP8, SETD2, PPEF2, PADI3, PCCA, GMDS, TPCN1, ACSL6, PTPRA, PCNX2, DAB2, OR10H5, XKR7, EPHA6, SLC9A8, MYH7, PCDH19, DLGAP2, GLRA3, USP21, CMYA5, UCP3

Column: 41467_2024_49842_MOESM4_ESM.xlsx-Data_S8-Gene; 41467_2024_49842_MOESM5_ESM.xlsx-Table_S8-Gene
Genes (155): SPAG1, ZBTB39, CAPG, TMEM147, ZFYVE26, MYO7B, SEC14L6, TMPRSS11B, GBF1, DNAH17, MAN2A2, DTNA, LATS1, MFRP, TTN, SLC9A7, HHIPL2, LRRC28, SGO2, ZFPL1, PIDD1, PRR14L, MYH7, GLIS3, PSMC3, CHD9, RNASE10, FGG, SEMA4B, RDH5, HOXB3, VPS41, MYCBP2, PNCK, GMDS, RELN, CCDC150, CD14, CFAP61, A2ML1, OR10H5, FAT3, FAHD1, FREM2, SYTL5, GRIN2C, BCL3, FN1, SPTAN1, ZNF335, DRC1, DNHD1, ANKS3, SPOUT1, SH3RF1, KCNH4, MSL1, HMCN2, KRTAP1-4, C4orf17, DUSP7, CUL5, SDR42E2, IRAK3, WDR27, VPS35L, GIPR, PHF21A, DYSF, HSPA13, PEBP4, PLEKHD1, MUC5B, CMKLR1, SMG1, PTPRA, SACS, PUSL1, RSPH14, NOAZFP, WDR48, F12, DENND1B, EPHA6, PRKN, BAP1, PIEZO1, RALYL, ATP13A3, NLRP1, HECTD4, MCC, HMCES, BCL7C, LRP3, FOXQ1, ST3GAL5, SLC35C1, CMYA5, GALNT10, KIAA0319, WNK3, DALRD3, ARHGEF17, EFNA2, TECTA, ZPBP, ADAMTS16, KCNC2, MCM7, GALNT9, TMEM245, TEP1, RUNX2, DNASE1L1, SLC19A3, USP49, SUPT6H, CDCP2, SLC16A5, NRG2, P4HA2, DIPK2A, ZNF683, CDK5RAP3, PPEF2, SMARCC2, KITLG, ZNF618, COL6A6, ANKRD11, SLC17A1, USP38, CHCT1, CSMD3, KRT7, PTPN23, C7orf25, DEDD2, STARD4, MYT1L, GRSF1, ZNF318, ZNF142, TPCN1, RUNX1, CLEC16A, ARCN1, COL15A1, XPO7, SFSWAP, ABHD18, MTG1, SLFN13, PDCD11
